Paper: PMC12798127
Gene lists read by software from the paper's tables and supplementary files (Rummagene). Names were converted to human gene symbols, whatever the organism studied; row order is not kept.

Column: 13293_2025_Article_798.nxml-Table_2-Variables
Genes (6): BBS9 C2 C3 C4A C5 C6
